Gene lists read by software from the paper's tables and supplementary files (Rummagene). Names were converted to human gene symbols, whatever the organism studied; row order is not kept.

Genes (85): SBK1, ILRUN, RALYL, LINGO2, ZC3H4, BCDIN3D, NLRC3, TAL1, ASB4, FUBP1, FTO, MTCH2, RARB, OLFM4, CREB1, STXBP6, KCTD15, GRID1, RABEP1, RMC1, QPCTL, BDNF, USP37, TMEM18, RPTOR, CCDC171, LRP1B, SCARB2, HIF1AN, CALCR, ADCY3, FPGT-TNNI3K, GRP, RASA2, GPRC5B, UBE2E3, KCNK3, ZBTB10, ATP2A1, ETV5, GBE1, CBLN1, HNF4G, PGPEP1, MC4R, ZFP64, TCF7L2, SMG6, CADM1, ERBB4, MAP2K5, PTBP2, NAV1, HIP1, GNPDA2, NEGR1, GALNT10, TLR4, HSD17B12, POC5, CLIP1, EPB41L4B, DMXL2, CADM2, TOMM40, TFAP2B, FHIT, PRKD1, ELAVL4, MTIF3, PRKN, ETS2, INO80E, HHIP, SEC16B, FIGN, AGBL4, IFNGR1, NRXN3, KAT8, FOXO3, EHBP1, TRIM66, NT5C2, LMX1B
Column: 12881_2015_259_MOESM3_ESM.docx-0-1; 12881_2015_259_MOESM1_ESM.docx-0-Nearest_Gene

Genes (83): TFAP2B, HIP1, HSD17B12, GRID1, IFNGR1, ZFP64, BDNF, CADM2, SEC16B, GPRC5B, CADM1, GNPDA2, TRIM66, EHBP1, INO80E, NLRC3, GALNT10, KCTD15, GRP, KAT8, PRKN, TLR4, STXBP6, RARB, NT5C2, RPTOR, CCDC171, NAV1, FPGT-TNNI3K, ETV5, ASB4, RMC1, GBE1, QPCTL, FUBP1, RABEP1, ILRUN, AGBL4, PTBP2, ETS2, CBLN1, KCNK3, MC4R, SCARB2, CALCR, PGPEP1, CLIP1, PRKD1, TMEM18, RASA2, CREB1, LRP1B, TAL1, USP37, HNF4G, OLFM4, LMX1B, HIF1AN, POC5, FTO, MTIF3, DMXL2, EPB41L4B, ADCY3, HHIP, SMG6, ERBB4, ZC3H4, MAP2K5, FOXO3, RALYL, FHIT, TOMM40, FIGN, ZBTB10, TCF7L2, SBK1, ELAVL4, UBE2E3, NRXN3, NEGR1, LINGO2, MTCH2
Column: 12881_2015_259_MOESM4_ESM.docx-0-Unnamed_1

Paper: PMC4683724
